Source: Rummagene, which extracts columns of genes from supplementary tables. Genes are given as human symbols even where the study used another organism, and not in the table's order.

Genes (6): PPIA, PTGS2, GAPDH, PTGES, PTGES3, PTGES2
Column: 41598_2020_79466_MOESM1_ESM.docx-2-Target_Gene
Caption: Since PGE2 synthesis is increased following inflammatory stimuli, we evaluated the effect of KH**1**  Supplementary Information

Paper: PMC7806836
